Source: Rummagene, which extracts columns of genes from supplementary tables. Genes are given as human symbols even where the study used another organism, and not in the table's order.

Genes (5): PPP3CA, PPP3CB, PPP3CC, PPP3R1, PPP3R2
Column: 41467_2021_23052_MOESM4_ESM.xlsx-Fig_4a_d-Unnamed_11

Paper: PMC8113606
